Paper: PMC10921933
Source: Rummagene, which extracts columns of genes from supplementary tables. Genes are given as human symbols even where the study used another organism, and not in the table's order.

Column: peerj-12-16981-s004.docx-0-Unnamed_0
Genes (5): AR, GRHL3, LIPH, NPC1, SLC17A5
